Paper: PMC8027328
Source: Rummagene, which extracts columns of genes from supplementary tables. Genes are given as human symbols even where the study used another organism, and not in the table's order.

Column: Table_1.DOCX-0-Gene
Caption: P > 0.05, while that between high-risk population (P = 0.007) stratification was evident (**Supplementary Table 7**)  Stratified analyses of the association between rs3181366 and the risk of HCV infection  Click here for additional data file
Genes (5): IFNL3 TNFRSF4 TNFRSF8 TNFSF4 TNFSF8
